Paper: PMC4467155 (part 2 of 2)
Gene lists read by software from the paper's tables and supplementary files (Rummagene). Names were converted to human gene symbols, whatever the organism studied; row order is not kept.

Column: oncotarget-06-5369-s006.xls-TableS7_astrocyte_H3K27_txt-Unnamed_4
Caption: 5 and 9742 H3K27me3 peaks (corresponding with 4548 RefSeq genes and 4 unannotated peaks, **Supplementary Table 6**)
Genes (2448): MYO18B, A4GALT, WNT5A, KISS1R, ADAP1, EGFLAM, SIX2, KCNK9, ITGA5, SLC25A28, CENPA, SOX11, CHN2, TTLL8, SLC60A1, SPNS2, COL15A1, SELENOK, NOX5, APOBEC3A, SP7, TSPAN17, ATP8A2, CHST1, IL18RAP, CDHR2, SRCIN1, NKX6-1, HELT, SP6, GRTP1, MYH6, VDR, TRIM71, ST6GALNAC1, CACNA1D, CIDEA, RPS6KA1, C5AR1, EFCAB3, ACSS1, SCAF4, SGPP2, NPHS2, HOXB1, CDH15, TRPM4, RIN3, GDF7, HECW1, SP8, SAMD11, ZNRF2, PRKAR1B, SLC8A3, SAG, CRLF1, SLC7A10, KLF15, SLC6A19, GFPT2, SPATA31H1, SPMIP9, MRM1, CARMIL2, BNC2, ABHD5, ABLIM2, FADS6, OSR1, KCNJ4, TNFSF8, DNAI2, TSPAN9, WNT10B, GAS7, EEPD1, KCNIP1, NCK2, ZBTB34, CWH43, PAPOLG, AZU1, FZD10, FOXD2, NRN1, LSP1, OLIG1, UNC5A, TAL1, POU4F1, ZDHHC22, RNASEH2C, TACR1, CCBE1, IGFBPL1, MGLL, MYT1, CDYL, KLK10, STX2, INMT, ITGB2, DLX2, ESYT3, ERG, OTUD7A, GLB1L3, SIGIRR, NTM, PMEPA1, NNMT, REN, ALG10, PDIA4, ALX4, OBP2B, NKX3-2, EDN3, IGSF21, DRC8, KLF14, TTC22, FOSB, KCNB2, SLC24A3, SALL1, DAGLA, UBE2V2, GP5, KLHL25, MLPH, DLGAP2, INAVA, OSBPL7, ZNF160, GPRIN2, FEZF1, CBX6, SLC5A5, SUMO3, CALML5, NCAN, TNRC6C, APOB, DNAH10, GLT1D1, PHACTR3, KRT8, CRHR2, EDAR, PRELP, TRIM67, TINCR, SURF6, EPO, LAIR1, WNT7A, SLC38A4, ICOSLG, LHX5, MYT1L, BLCAP, NPPC, RFX6, PTH1R, NKX2-5, WDR5, TLX2, PTPRN2, KRT19, DNAH17, SYT2, CELF5, PPP2R2C, ZNF792, RPS6KA4, SGIP1, SH2D4B, ATP1A3, SHD, PGBD5, PREX1, CCNG1, TBXAS1, DCANP1, IL17REL, TMEM61, APCDD1L, SCN5A, KLHDC7A, MEGF6, PDZD8, RPP21, SACK1H, NINJ2, AVPR1B, TCF21, TMEM255B, NDUFA11, PGLYRP4, HOXC11, PPT1, CREG1, RASGEF1C, SLITRK5, FLVCR2, SLC24A4, ERBB3, BARHL2, PSMG1, F11R, CCR7, DDX1, C7orf57, SEC23IP, LIMS2, SCN2B, CIMIP4, MMP9, RGS9, PACSIN1, EXOC3L2, ULBP3, CACNG3, CXCL13, MEIOC, PLD4, CRH, FOXP1, PDE4A, RAB12, PIK3CD, TEX44, ARHGEF1, ADAMTS8, SIK1, PRDM14, KCNK1, TNFRSF1B, DICER1, AJAP1, TULP1, ATG4D, TFRC, FEV, NRTN, CAMK1D, MYO7B, SKAP1, NEUROG3, PROP1, KLHL24, C14orf180, ACOXL, PLCB1, KCNH6, CYTH4, CACNA1H, AMOTL2, SLC7A7, ZNF831, PTPRN, MRPL46, PLEK2, KCNH5, PCP4L1, SLC15A4, TJP3, KRT74, TMEM270, CFAP46, TRIM15, EMC7, KSR2, JAKMIP1, COL6A3, PHOX2A, ODC1, KCND3, PAX1, SLC17A7, TMEM132D, SFRP2, B3GNT3, SLC2A10, BSX, MAP9, KMT5B, SYCN, HOXB13, EMP2, TMEM74B, ESRRG, RHBG, UBE3C, SORCS2, GRID2IP, TMTC1, RAB37, ADA2, CLINT1, CADPS2, GATA6, MYL2, PGA3, RGL3, SEC14L4, GPR4, GPATCH2L, UBE2QL1, SLC22A11, CCDC66, PADI2, ZSCAN18, ZNF718, TFAP2D, GALNT18, NSG2, NR5A1, PITX2, CAB39, RDH8, TFCP2L1, MMEL1, DQX1, HOXA13, CCKBR, MYO1G, PPP1R26, CDH5, DHRS2, RPRM, CD72, LINGO1, CCNE1, NKX2-1, SLFN11, GCK, GALR2, PHOSPHO1, KCNA3, MEOX1, ALPG, NME8, UCK1, PARP1, LARP1, SEZ6L, HLX, CACNA1S, STX11, EN1, ZNF717, TH, CLMB, TRIM29, HOXA1, BRSK2, DDX18, SYPL2, TOP1, GCGR, NDRG4, ANO7, PRIMA1, GRIP2, CNFN, SLC6A6, IRX4, S1PR3, TMPRSS3, KREMEN2, REM1, PLXDC1, SLC6A5, FOXA3, EFCC1, SLCO2B1, EIF5, CYRIA, FAM43B, MVK, MUC6, SFRP1, IRF8, FOLR2, SMTNL2, PTPRT, PCK1, CDH22, NEFH, P2RX5, RCSD1, TES, MGAT5B, IKZF3, RUNX3, DOK2, RTL6, ITGAM, VPS37D, KCNC4, CABP2, CACNA1A, DDX6, SELP, ALX1, TMEM151A, ATP2B2, CLDN23, IRGC, GPR6, ZBTB16, BEST1, PLXNA1, NTRK1, GDF6, ZKSCAN7, FBXO2, PEAR1, CACNA2D2, DEGS2, GSG1L, SNX5, METTL4, LBX1, PRDM16, ANO1, CTCFL, ADGRB1, NEURL1B, ABLIM3, RAD23B, GPR78, ADAMTS2, WDR86, GRM1, PDGFRA, ANK1, TSPAN33, NDUFV1, SERINC2, TEKTL1, THAP12, UNC13A, ZMYM1, ASTN2, GHSR, SCN4A, OR2S2, BICDL1, SGCG, CLMN, DOC2B, ASTL, SLC38A8, PRSS16, GRHL3, TMPRSS2, EBF4, CXCR4, GRIN2C, KNDC1, KIF1A, ZNF469, DYNLL2, CD6, NDUFA10, DDC, TTLL10, WBP2NL, NOS3, GNAL, MYOCD, FNDC1, DYSF, BMP6, LCNL1, OTX2, ETS2, MATN1, CLDN10, FLT3, PDE6B, ZBTB8B, HOXC12, FRG2C, PDE4C, KNCN, SUSD5, PRAC1, RBBP8, ZNF595, KCNQ2, KCNN1, SLC35C1, SLC39A3, FLT1, SRD5A2, SLC5A10, SBK1, EPHB2, PPARGC1B, IKZF1, PDGFB, CDH16, PRUNE2, SNAPC1, THY1, SHISA6, SPON1, BARX2, B3GLCT, ALDH1A3, RSPO3, POU4F3, KCNH2, ATOH8, DSP, ADRA1A, CATSPERG, SIM1, GALC, ADAP2, SYT6, RAC2, PAX7, ATOH1, FUT1, FGF3, DUOX1, NEUROG1, SCNN1G, PCBD1, PKD1L2, IL10, DLG2, SDK2, SSBP3, CACNA1I, CNOT10, PSMC1, LYPD5, BMP7, KLHL29, GLI2, WFDC3, TRPA1, SSTR2, IL20RB, LRRC32, SFSWAP, VSX2, TGM3, RYR1, IGFN1, OTOP1, RFPL3, TOX2, SLC6A16, HES3, MED15, CRY1, HBM, CATIP, DNPEP, MKX, PDE1B, PLA2G4C, PTPRM, TNFRSF14, PTK2B, LHX4, OVOL2, PARP8, CD83, VRK1, HS1BP3, MEIS1, LRRC71, GIPC3, FOXP4, PDYN, JPH4, FLT4, KANK3, SLC6A3, RASAL1, PRLHR, WNT8A, CELF4, NPBWR1, AGTPBP1, GRAMD1B, CPNE7, ITGA11, TBX20, HLA-E, ELFN2, SPATS1, SHANK2, SMPD3, RPRML, POU3F1, NUP50, GNS, ZNF467, S1PR1, LHX8, TBC1D22A, PVALB, STOX2, FAAH, AUTS2, ZNF621, DCHS2, TRAF3, TENM2, GRIN3B, C2, NCCRP1, WNT4, BAHCC1, SLFN13, KAT6A, CMPK2, CNTN4, SLC36A1, CDH10, IGF2BP1, CRABP1, ZNF273, TMEM121, RALGPS1, CYP2S1, NOS2, KCNC3, EXOC2, GADD45G, MCF2L2, HOXA3, TRIM63, SLC6A13, ROBO3, CFAP74, C20orf204, PDX1, SHISA7, NTSR2, CAMTA1, CCL22, EN2, HSPH1, RBPMS, SOST, NTF4, PIWIL3, RSPO1, FOXR1, PRSS1, ABT1, RTP4, ZBP1, ALDH3B2, NEUROG2, ZC3H12A, BCOR, CD40, TRIB1, SBSN, TAC4, TLX1, GAS2L2, ESPNL, GRIK4, TESMIN, GUCY2D, NRXN2, PTPN11, NR4A3, HPN, DTNBP1, CNTN6, RASGEF1A, GPR160, NXPE2, TFAP2C, RSPH14, ITGAX, SLCO3A1, PSMB4, COL1A1, ADCY4, CTIF, ERICH1, KCNK12, NCR2, ROR2, BAHD1, NEK6, KIT, GABBR2, DMKN, NKX3-1, RAX, PPP1R1A, MYL10, CEACAM21, IL17F, CBX4, LHX9, IFT22, COL2A1, PRDM7, CLEC11A, CLSTN2, WNT9A, CFAP69, DYNC2I1, NTN1, CHIT1, BCL11B, KRT25, FOXB1, INSIG2, CELF3, FMNL3, MUC5B, CSNK2A1, HYDIN, KCNK13, GIPR, OPRD1, GFI1, SPTBN4, KCNC2, LMBR1, GATA3, NKX6-2, CFAP77, ARL5C, KHDRBS3, YPEL2, RBFOX3, PRELID3B, RGS3, ADGRL1, DLGAP4, THBS2, NOTUM, SYN2, CD70, MYH11, SLC9A3, PEPD, OTOS, CROCC, KISS1, DAB1, CHRM2, AACS, B3GAT1, C1orf210, STK31, PLCG2, CLEC2L, TBC1D21, CLIC6, CYS1, TBX5, FAM20C, PIK3R5, GOSR2, SLC30A3, FBP2, TRPM2, ZPBP2, DLL4, GFI1B, SLC25A33, IRX2, SCAND3, PHB1, PIGZ, DUOX2, COL27A1, TTC7B, PTPRU, TNIP3, MLXIPL, LITAF, TNS3, UBIAD1, ARHGEF15, NLRP6, FOXQ1, KCNA4, SULT1C4, NACA2, MELK, P2RX2, SGSM1, TNNI1, NUDCD3, PTGS1, CASR, XPO6, BPIFC, CHD1, UCP1, RXRA, KASH5, ALOX15B, S1PR5, C1QB, DMRTA2, GLIS1, HDAC11, ZAN, RALY, GFRA4, TTLL6, GLI1, DAPK1, TRPM1, TEX29, DEF6, ATP9A, SFPQ, MX2, SCUBE3, FBP1, TAS1R2, JAG2, HPSE2, SKAP2, FIBCD1, ZNF184, MICB, ATRN, SLC7A8, SCMH1, NRP1, TBC1D16, IRAG1, H6PD, GPRC5B, DUSP15, BCO1, DLX3, TFAP2A, ZNF423, C6orf132, EOMES, ZNF287, FOXF1, MYOM3, USP14, DNAH5, DNAAF3, ATP8B3, MLN, CLDN9, TMEM260, FSCN3, CIB4, URAD, KRT3, WWOX, RTN4RL1, TMEM179, DOCK10, SNED1, CYP11B2, PRDM11, MEI1, ISM1, ZFP64, FBRSL1, ZNF678, TMC2, TBX4, POMC, CHD6, CSMD3, MUC4, NUP210, SLC13A2, CBLN1, CPAMD8, CCDC167, KRT14, RYBP, CD3E, TFAP2B, PAX5, R3HDML, ACER1, CDH13, TGM6, ADARB2, NEUROD2, FOXF2, BMP4, SYT13, KLRG2, GIMAP8, VSTM2L, FOXE1, CARTPT, SHISA2, KRT7, BDKRB2, SHISAL1, SLC9A5, EMILIN3, MOGAT2, ISLR2, TLE3, DHH, LHX1, TRAPPC9, PCSK2, ARHGAP45, SH3BP5, TNFAIP2, POU2F3, ARID1B, SYN3, NKX2-8, ARHGEF10L, AMER3, GABRB3, QSOX2, PARP12, KIF21B, EZH2, LHFPL4, PLPP2, ADAM33, TSNARE1, IFNL3, EPOP, HTR3C, DUSP22, GALNT9, FER1L6, FAM43A, BCL6B, COL26A1, CDH23, KCNA7, CHRNA4, MRGPRG, CMTM8, CPNE9, CDCA2, POM121L2, ATP6V1C2, PTCH1, FKBP4, PTGER3, BLK, TBXT, MAFB, TMEM141, DPP6, ADCYAP1R1, CPLX2, ZNF536, USP29, CDX2, SCARA5, LMX1A, SHISA3, MICALL2, CCDC69, ATF3, XCR1, CD14, CYP2F1, DMRT1, TRABD2A, TMEM150B, GPRC5C, MORN5, NAT16, CPLX1, EEF2KMT, NUDT14, C17orf67, ELMO1, SHB, RNF39, FOXL1, CELSR1, PKDCC, PPP1R14C, CCDC3, UMODL1, PBX3, KLK4, KRT72, HDAC4, CLDN3, OTOP3, CRACDL, BRD1, PRSS41, SYT8, LDLRAD4, RESP18, AMZ1, CUX2, GRIK3, UNC45B, FLRT2, TTLL11, HCN4, NPAS1, SLC22A23, IFT27, ASGR2, FTO, ALK, MUC2, DNAH2, ETS1, GRM8, STT3B, ZCCHC14, TEAD4, KCNK4, EPS8L1, GUCA2B, IGFL4, TAFA3, GATA2, ARHGEF18, PDZRN3, ACSL6, PRDM2, DENND1C, NPAS4, SRL, LRRN2, SVOP, CHD9, CD300LG, RASD2, ORMDL3, PROKR2, BIN1, CGNL1, WNT2, ANKFN1, LSM14B, PRSS36, RFX8, SLC13A5, DOCK3, DLX4, HS3ST2, TAS2R40, CUX1, CPLX4, LCN10, FBN3, RMI2, ONECUT1, CFAP144, PLEKHN1, GPR32, SNTG2, GTF3A, LRRC74A, TMEM63C, FGF18, CSMD1, SV2C, OTOF, CSNK2A2, PITPNM3, ACTA1, ADAM11, SST, ECE2, PCP4, WDR97, CRB3, POU4F2, SKOR1, TLX3, VIPR2, MACROD2, GAL, CHRNB2, NMRK2, TNFSF11, ACTN3, XKR7, LIN28B, NR5A2, CYP26B1, DLK1, NUGGC, KCNJ6, TRIM27, CEP295, SPRED2, ANO4, SIGLEC7, STK35, FSTL4, POU2F2, CNGB1, KRT86, NXPH4, FGF23, PCSK6, COL5A1, NCS1, MED13L, FFAR3, CD7, BIK, CHURC1, SEMA3E, UNCX, JAK3, TBX21, AIRIM, ABO, NPHS1, PPP4R2, AK8, APOE, MICOS10, DCC, CHRDL2, IGLL1, ZBTB7C, FOXL2NB, HTR3A, ZNF707, TGM7, MEX3B, RRBP1, ACHE, TSHZ2, PHF21B, PRDM13, TAS1R1, PID1, IMPDH1, SRC, WIPF3, ARRB1, FABP6, UBE2F, FAM89A, EXOC6B, ACP7, EEF1A2, SARDH, CLEC4G, TPCN2, BANP, KCNQ3, ADCY9, MS4A15, CD82, EFNA1, PROC, SETD4, NLRP1, PEMT, SLC37A3, SDHAF1, NRG2, LYPD6B, CHRNA2, IL2RB, RTP1, FAM53A, TPRA1, SLC22A7, BSND, C1S, CPZ, RBM19, JAKMIP3, ALDH1B1, LPO, COL11A2, GPR83, GBX1, CYP3A43, PTGIS, CAPN8, OR2AT4, CCDC63, LY86, ITM2C, RUNDC3A, FOXA2, CAMK2B, OASL, JARID2, ITGA9, HVCN1, SIX6, SYT7, CHCHD6, RRP15, NHLH2, SH3PXD2B, CFAP263, GALNT12, HSD17B3, ALDH1L1, GNG7, MAPK4, KCP, UBD, CDKN1A, GNB2, LRTM2, SLC26A9, RPL38, CHAT, RIMS4, SEC14L3, AGBL4, CEP85, PARN, PLEKHA7, SCNN1B, RAX2, NOS1, WNT16, DLX5, YPEL5, ADCY8, CSF1R, ENPP7, ALOX15, NRROS, LAMP3, KDM8, TMCC1, CRYBA2, NXN, IL27, KCNH3, MAFK, PALM, NMUR1, SLC6A17, EPAS1, PPP1R16B, MSX2, RNF43, FBXO17, SIPA1L1, LTF, SLC6A4, C1orf94, AQP8, TMEM130, PENK, ZBTB43, SHQ1, GPR12, BPIFB6, LSR, CIBAR1, UTS2R, ANP32A, AP1M2, TNNT1, SLC8A1, NPY, CREBBP, KCNS2, USP12, KCNB1, CIMIP2C, C1QTNF8, ASB1, MFSD6L, ESR1, SLC1A3, ZFR2, CYP24A1, TSPEAR, IRX1, FAM163A, SLC30A2, ALOXE3, RPTOR, ASS1, CALN1, ASCL4, RIMKLA, NKD2, TMPRSS4, BRF1, SLC35H1, DRD2, KCNA5, INSIG1, GCKR, ACOT11, GABRD, FAM180A, CDK5R2, FGF9, CEBPA, CABP1, DACT2, FGD5, BMF, KCNT1, VWF, FAM163B, ACSF3, HIF1AN, NPHP4, FUT5, SLC6A2, SPATC1, GFRA2, DSCAM, GPX6, GRIN1, SMARCD3, ISL1, NECTIN1, TNKS, LAD1, FBXO24, PALM2AKAP2, C11orf21, TAFA4, NXPH3, EIF4E1B, FA2H, KIF19, SACK1F, HTR3B, CPXM1, FFAR2, ANGPT4, TDRD10, AADACL4, TRH, SLC6A20, WNT9B, SLC4A3, FGD3, PRSS22, LARGE1, ACTL8, ASCL1, BARHL1, TIPE3, CRISPLD2, ZNF683, TNK1, ZFYVE28, NPR3, RBBP8NL, NTRK2, ADGRE2, CYP4F22, ABCA4, HAP1, VAX2, SEMA4D, MED27, LGR5, PDE3A, GDPD5, SMOC1, S100A7, COL18A1, PRR18, CADM1, NDNF, FAM241B, ITIH3, TMEM40, ABTB3, TSPAN18, BTNL9, GGTA1, COPS9, CFAP65, KCNIP3, NLRP12, KLK13, AEBP2, ECRG4, WSCD2, SETD3, SLC19A1, HCK, WDR93, TSHZ3, B4GALNT2, RGMA, MUC12, ATP6V0A4, LMOD1, BAIAP2L1, HES2, METTL22, RFX4, SLC4A1, COPS8, PIEZO2, N4BP1, ABCG8, LCN9, PRKCH, LCK, CNTROB, VWA5B2, EPB41L4B, SCRT2, SLC2A5, KLF4, GLRX3, SEPTIN5, GDNF, SPMIP8, GSE1, CA10, UPK3A, DBH, KANSL2, CIMAP2, YBX2, WFDC2, VSIG2, ANO6, PROK1, LZTS1, KCNAB2, FAH, ALDH1A2, SOX1, ADGRA2, TESC, SOX7, CCSER1, BCL11A, ALPL, VPS37C, TRMT44, PEBP4, PIGG, NFAM1, CSF3R, RNF186, CRYBB2, CRYM, NOC4L, TLE4, PRRX2, CACNG2, WFDC1, ACTG1, CALCR, LMTK1, ESRP1, NELFCD, HNF4A, H2BC13, ACTR3B, ATP4A, CRX, GPR132, CCDC42, RFLNA, POP4, PTGDR, SIX3, MYCBPAP, REG3G, PXDC1, CDH3, PTPRD, VPS8, OCA2, PLLP, DHX35, ZBED4, ZMYND15, SHANK3, TRPV3, DMRT2, PRSS33, TMEM250, SLC26A3, PSEN1, CLCN1, RAB19, AKR1B1, TP73, BUD13, C5orf15, HLA-DPB1, RNF220, TMEM54, NPTX1, CLDN7, PRODH2, PRTN3, NEURL3, ICAM1, LHX6, IGFBP3, SUGCT, OLIG3, OR2V2, FBXW12, PKNOX2, SLIT1, IGF2, MMD2, NELL1, ANO9, CYP1A1, HMX1, SLC6A12, CD9, BMP3, PODXL, SRRM3, ERICH5, SLC30A1, TPO, GFRA3, C16orf78, RETN, SYF2, HLA-C, SMIM21, TBX18, VPREB1, ADGRD1, FTH1, GSX1, TRPV4, GALNTL6, ANO2, TMEM33, TRIP13, IL10RA, CD300E, COPS7B, IER5, COL20A1, SYT5, IL21R, CA4, PTPN5, CBX8, GCOM1, C16orf82, EMX1, LARS2, FOXL2, KCNN2, SSTR1, MAP6, CRMP1, WNT10A, COMP, INPP5D, CCDC27, EGR3, TMEM59L, LRRC3, WSB1, RNF17, NID1, DEDD2, NBPF15, COL13A1, SCTR, PCBP3, TTBK1, FOXI2, FRAS1, FGF19, FGF21, EMC10, WNK4, CDC20B, CYTH1, TSPAN10, PAX2, RRAD, PPP1R1B, CCDC197, SMAD2, CAT, YTHDF1, ZIC3, NOTO, NFATC2, KCNK6, ADAMTSL5, CCDC102A, PLXNA2, ST8SIA2, RASGRF1, GSC2, PAH, ARHGAP9, GATA4, FRG2, PDE2A, DCLK3, ASCL2, PFKP, SOX17, GINS3, CTBP2, ZDBF2, ASPG, OPA1, MYEOV, CKM, FRG1, DISP3, PDPN, FBLN2, SAP130, CEP72, SND1, PEX2, ARHGAP30, UQCRFS1, FMOD, SPMAP2, PKLR, MRPS24, PAQR5, STK33, MPPED1, SERPINA6, ST14, SPTB, SLC12A5, ABCF2, ZNF251, CNGA3, LY6K, SNAI3, LOXHD1, C3, IFNL2, LEP, EBF2, ATF7IP2, ZNF599, RARRES2, CCND1, TNFSF15, ARHGAP8, TMEM266, PAX9, FOXE3, KY, SPACA7, LIN28A, PRKCZ, ELN, PLXNC1, PPY, ROPN1, HTR1D, KLK1, HFM1, C12orf75, HRH2, MAST3, PRKAG2, SH3GL3, MYRIP, ELFN1, EXOC3L4, SYT3, PTPN3, CHST15, FAM3B, ACAN, MYO1H, TRIM62, VSX1, PRKCG, DBX1, CBLN4, PADI4, TMEM65, EVI5L, WNT11, HPSE, NXNL1, MYOC, AKR1B15, CYP26A1, LBP, URI1, PLXNA4, OBSCN, KLHL6, KRT18, CCL24, MTNR1A, SPNS3, SLC18A2, C1QA, CHD5, SYNDIG1, MARVELD3, PARP15, C3orf18, CHST8, OR1F1, TIAM1, HRK, GALNT2, ADIPOQ, FGF4, TNFRSF11A, WNT3, HEYL, EGR4, STUM, COL23A1, ALOX12B, PSD2, MROH7, NCKAP5, LRFN2, PNOC, KIRREL3, GALNT17, MINDY4, KCNG4, SUSD4, C12orf42, GSTP1, AGXT, PRNP, TAF4, NXNL2, EPHA8, IRF5, ABI3, TENT5C, CACNA1E, LAPTM5, SLC17A9, SYT10, EHF, GRHL1, TLCD3B, ITGAL, CYLD, KCNK3, XKR6, EBF3, DMRTC2, SEZ6, PARVG, GPR142, LRPAP1, NEFM, BPIFB4, LAMC3, HMX2, RIBC2, KCNQ1, TRNP1, AGAP2, MECOM, NCOA5, MEIOB, ALMS1, FCN1, CTNND2, ZDHHC14, PYY, LRRC15, TCF15, SH2D3C, THRB, LGI3, AGAP1, URB2, SBSPON, CRHR1, TRPM6, SLC7A14, ALG10B, MGMT, ARHGAP40, MRGPRD, PAIP2B, SEC14L5, NWD1, PNPT1, C4orf50, C1QL2, MYO15B, VWA5B1, NECAB2, MACROH2A1, ICAM5, SLC17A6, FAM161A, XXYLT1, SLC2A4, CNTN1, CDA, WNT3A, KDF1, ARPP21, C3orf22, CIBAR2, MRGPRE, ADAMTS17, PDCL3, PPP1R42, ITIH5, ONECUT3, GPR35, JPH3, AVPR1A, PDGFA, NPTX2, TMEM45B, ASIC1, BHLHE22, NSG1, BICDL2, VWA3A, HS6ST1, CIMIP1, USH1C, CASZ1, EPHA10, KRT71, ZNF518B, STC2, DNAH12, PTPRS, DHCR7, XPA, NPPB, MN1, MRPL36, CHMP6, OAT, PIK3R6, HAND1, MPZL2, CXXC1, ANXA2, ZNF618, KIF12, GLP1R, PITX1, TNS4, PRDM12, SLC46A1, KCNA2, CCM2L, TMEM132E, FOXC1, CALY, KCTD8, SLC29A2, SDK1, TIPE1, BHLHE23, ACVRL1, MTMR14, FOXI3, ARHGEF4, ZFP41, ESRRB, SLC22A16, CALCOCO1, KLF1, LHX3, KPNA7, HRH3, TWIST2, CECR2, SELENOV, C2orf72, LRRK1, TRIM40, CTDP1, CAMKMT, CMTM7, SLIT2, FOXK1, DMBX1, SMOC2, LMX1B, IRF4, CLPTM1L, LRP2, MCF2L, FBLN1, DHX58, SERPINA12, VIPR1, DSCAML1, FAM194C, BPIFA2, LRFN1, WDR59, KLHDC7B, DAB2IP, TINAGL1, SHISA9, LSM3, IRX3, ZNF691, TAFA5, EFCAB8, ATP12A, SMIM24, EYA2, RBFOX1, PDCD5, PDZD2, MAN2B2, FGF10, TPSD1, ABCG1, RAP1GAP2, TNFRSF8, ATP2C2, SP100, RIPK4, C8orf74, ATP2A3, KRT73, SEMA5B, ABCC8, PPP2R5C, PAPOLA, L1TD1, NEFL, BPIFB1, CPEB1, TFR2, PDE9A, SLIT3, ARFGEF3, CHP2, IRF2BP2, SLFN12L, LHX2, ZMAT4, RADIL, HLA-F, PLEKHG4B, SHH, MAFA, MIB2, IQCF6, SLC6A11, MATK, ACKR3, LRFN3, TMEM233, NEUROD1, WSCD1, CYP1A2, NFASC, NR2F2, VWC2, IFNLR1, PLEKHA6, RALYL, NKIRAS2, MSX1, RCAN3, MAST2, KCNK10, KRABD3, CTTNBP2NL, MAG, STMN2, DKK2, GSDMA, HS3ST6, MPO, NGFR, SNRNP40, CACNA2D3, CCND2, PLB1, VSTM2B, CCNO, TCERG1L, NOTCH4, EPCIP, CNDP1, CLDN14, CDC27, IHH, RABAC1, FAM81A, WIF1, WNT1, KALRN, KIF26A, LMO3, ELF5, EGFL7, EPPK1, MAP2K3, IQSEC3, SP140, TRARG1, ADCY5, DPP9, BEGAIN, SLC6A1, FHL2, ZMYND8, SMARCE1, CNPY1, CCDC174, ADRA2C, IRX6, PADI6, STRA8, MSC, FEZF2, GJB6, SLC32A1, CBLN2, FSCN2, ASIC2, HAS1, EVX2, IER3IP1, PRSS21, PPP4R3A, TMEM132C, CHST13, TMEM114, CD1D, C5orf22, HNF1B, BEAN1, PGLYRP2, RHPN1, GSC, NMNAT2, RAET1L, PDE4DIP, MAJIN, PPFIA1, MKI67, LANCL2, CHRNA1, LDLRAD1, KCNG2, NPEPL1, RP1L1, GALR1, TNNT2, CAPN13, SEMA4F, RALGAPA2, HERPUD2, WT1, RPA1, ABCC5, FGF17, PAPPA2, GAPT, SCUBE1, PCSK9, CACNA1B, GPR50, TNR, SLC5A11, NTNG2, RPH3AL, PEX10, FAM178B, MTX2, NTF3, NXPH2, EVX1, MVB12B, ACTBL2, SLC9A2, VGLL4, ST8SIA3, CD8A, HLA-DOA, NXPH1, HPCAL4, PRRT4, WDR4, HTRA3, CRACR2A, PTGR1, PLK5, CTNNBL1, SV2B, LMO2, MNX1, FBXO11, BARX1, UGT3A2, THBD, TRPC7, CATSPERD, CD3D, ASB10, HOXC13, HS3ST4, IGLON5, ZNF507, RASAL3, PLA2G4E, ADRA1D, SULF2, METRNL, FBXO31, KANK4, RRAGC, ARK2C, OR6S1, EFNA3, ZNF232, CA7, ACAD9, CACNG8, NKX2-3, ZNRF4, FOXA1, ETV3, SHF, OVOL1, CHRNB4, AIRE, CRTAC1, INCENP, FLI1, SCRIB, ADRB3, RAMP3, C3orf70, DIS3L2, NKX2-6, LYZL4, MC2R, FBXO5, C20orf141, TMEM215, SHANK1, HLA-B, FANCC, OSCAR, DLGAP3, MMP25, CACNA1C, ADGRD2, TBX3, MYBPC2, REEP1, ZNF648, C1orf216, DRC5, MYOM2, CHRD, RTN4RL2, MYL3, CHGA, KLC3, PPP1R13L, AKAP1, ATG9B, SLC22A8, PILRA, GJB3, ATG101, MED13, DNAJB8, DPEP1, SPSB1, THPO, AFF3, MYCL, CNBD2, MYO15A, TLR5, FKBP6, GSDMC, LRRC8E, DIO3, SALL3, CIROZ, KCNK5, MAB21L4, OLFM1, TCF3, LY6H, FERD3L, ATCAY, BCAN, TOGARAM2, ANKRD30BL, RXRG, MINDY3, RNF212, CCK, ADRA2B, SCRT1, CNR2, ECEL1, UBE2I, PROK2, OR4D2, UBL4B, SLC8A2, RBX1, JAML, ENTREP2, CEP170B, ZFAND2A, NR4A2, TSPOAP1, TMEM125, DYRK1A, OR4D1, BHLHA9, SLCO5A1, GRB7, EXD1, TMEM37, RYR3, COL22A1, INHBB, LGR6, EBF1, SLC52A3, CLPSL1, IRX5, ZNF541, ZNF710, SYNDIG1L, GPR139, OXGR1, ZCCHC2, FUT8, COL14A1, PRR5, ADA, THSD7B, AAR2, DIP2C, ARID3C, PNPLA5, MAL, NRARP, CCL1, KCNG1, FRMD1, CRYAA, SMIM20, TIMM21, UACA, TOP3B, ACE, TBX1, MMP28, ARHGEF7, NKD1, DIPK1C, HTR1A, IGFL1, SPRING1, ZNF703, TNFRSF13B, OPRL1, ELAC2, SLC6A7, M1AP, KRT77, SYNPR, KCNU1, BOK, RLF, PARM1, RTBDN, KDM7A, RGPD3, CLIC5, CHRND, HLA-DOB, SIRPA, RAPGEF1, RASGRP4, MTUS2, RTP5, SOX14, FGR, PNPLA1, ULBP1, PKP1, KIF26B, IHO1, DLD, N4BP3, CNOT4, ADM2, ZFPM1, BANF2, UXS1, ACTRT2, NBPF3, DLL3, GRAP2, DAP, KIF25, CHMP4B, MAD1L1, MUC17, SPON2, GJB5, PAX4, ALKAL1, PINX1, KCNA1, SLC4A11, IDUA, IQCF3, ADCYAP1, PADI1, WNT6, RAP1GAP, HTR1E, ITPRID1, SBK2, CBFA2T3, CSF2RB, PRSS38, PSMD14, PRKCB, HS3ST3B1, DDHD1, SLC26A5, ABR, TMPRSS6, PHOX2B, EPHB3, ADCY1, SLC12A7, MAP1LC3B2, SEMA6B, RASL11A, TMEM72, FOXB2, GPR149, ISM2, NUB1, TUBGCP5, ADCK1, EPOR, GRP, IQSEC1, ISOC2, GRM4, NOD2, BRD7, SPOCK1, ACTL6B, VPS33B, CATSPERQ, CARD11, RFX2, CDH4, PDZK1IP1, ELF3, TRIM31, PPP2R3A, TNXB, DNAH8, DNMT3L, MYOD1, PANX2, UNC5B, STC1, PRMT8, FBXO25, TCHH, TFF3, TAC1, SOX8, ZBTB40, MOGAT3, GOLT1A, NCF4, KCNJ12, TBX15, SLITRK3, VSTM2A, SLC15A1, CHRM1, SLAMF8, PRDM6, BDNF, TBC1D3G, TRPV5, OPCML, CLPB, GJD2, TMEM18, TOPBP1, HLA-G, VRTN, NFATC1, CACNA2D4, GATA5, HSH2D, KRT80, ESPN, SEC11C

Column: oncotarget-06-5369-s008.xls-astrocyte_bivalent10k_annot1mb-Unnamed_5
Caption: the bivalent genes of GSC lines with those of astrocyte cells (393 bivalent genes, **Supplementary Table 8**)
Genes (362): PSMG1, MMEL1, IL17RD, CYP27B1, FOLR2, HBZ, TRPM2, ZFYVE28, CELF4, ACTR3B, RGS9, TUBA4B, ABCC8, ZNF236, BCL6B, CASZ1, MAL, RBL2, PAX5, NUP210, LRP2, ACTL8, EPHA10, ZNF483, TRAF6, TFAP2C, FAM161A, TAC4, RAPGEF3, S1PR5, MROH7, AGFG2, UNC79, NFAM1, TENM2, STXBP1, GRIK3, COL26A1, RNF220, ABLIM1, KCNG2, ZDHHC7, WLS, RUNDC3A, FBXO11, NKX2-2, SLC5A5, CLP1, RGS14, ELAVL3, PTPRN2, ZFP37, FEZF1, KCP, GJB2, ARHGEF10, NAA40, SAP130, SKOR1, ZNF362, SLC25A28, GSG1L, RAPGEF1, NETO1, ELFN1, SLC24A3, NEK6, VRK1, TMC4, DNAH10, RSPO1, TP53INP2, RGS20, TMED10, CHRNB1, FRMPD1, SLC17A6, EMC7, GRIA2, EXOC2, FGF22, APOBR, TLE1, DGCR8, STC2, MAP10, HLA-E, CLEC16A, KANK3, NTNG2, LCK, PNPT1, ELN, CADPS2, ZNF541, DNAAF9, CRTAC1, SIM2, ALOXE3, AUTS2, ELAVL2, PNPLA3, WDR59, TMEM132C, EIF2B3, BRDT, MYO15A, RBM25, RTKN, MUC4, ADAD2, BEST1, RUNX3, CATSPER3, SYPL2, SCAND3, BMP7, ZNF274, PSD, ZNF629, TRIM29, ZIC1, FBRSL1, FOSB, PADI4, TRRAP, LZTS1, ACKR3, SP7, PAX7, OR1F1, STK35, EIF1, SHISA7, SIX1, FOXF1, MEIS1, PDXK, LEMD2, ASB1, AFAP1L2, ECE2, OSR1, MAFB, SEZ6L2, CPLX1, MRM1, COL12A1, TP73, LRRC4C, FAM221B, SLC14A1, ABHD16B, SLC30A2, USP14, CXXC1, MYRIP, FOXC2, ESRP1, ANKRD30BL, PRRT1, SLC43A1, ZNF875, TMEM130, PITX1, FUS, SKAP2, FKBP8, SFMBT2, LCNL1, PDE4DIP, TRIM7, PTF1A, CDC34, DQX1, PSMD14, GIPR, CDH10, SLC4A11, CCDC40, CHRNA1, SOX21, SFSWAP, FOXD1, KREMEN2, DMRTC2, CREG2, ABR, PHB1, IDUA, TSPAN33, NR4A2, AJAP1, SARM1, C1QTNF5, SFRP2, CSMD3, A1BG, ARHGAP8, FAF2, EXTL1, HNF1B, ABLIM2, KIF26B, PDE4D, ONECUT1, TMEM145, OPN4, RHEBL1, ZNF836, ST6GAL1, DEF6, FRG2C, SLC11A1, ABT1, ARRB1, ZFHX3, CALY, ALOX12B, ATF3, HCK, OBI1, MYOZ1, PARP8, UBAC1, BARHL2, OSCAR, C2orf78, TAS2R40, CEP170B, GNA13, RPL32, CLDN9, ZFPM1, AK8, PCDH8, GCK, CIMAP1B, CASS4, LMOD1, MS4A15, CDC20B, CCND2, VWA5B2, SLC47A1, CFAP126, MEI1, SLC13A5, GAPDHS, TNK1, TH, CLIC3, PCDHGA1, CALN1, FOXH1, PRMT2, NOTO, GNA14, NTRK2, CACNA1G, BARX1, ZNF169, NBPF15, IFNAR1, STK38, MED27, KCNA4, ZNF710, TEX29, ANKRD10, FN3KRP, ZBED4, PLA2G4D, CPZ, PRRT4, IRX4, MYT1L, RPH3AL, VPS37D, PODXL2, LHX1, IARS1, NDUFA11, DPH1, BICDL2, PDE10A, RRP15, FBXO24, GRIK2, OR4D2, KRABD5, SIX2, OR4D1, PIP5KL1, HDAC11, SDHB, ACTG1, TMEM125, ISM1, CDC27, PPFIA3, NKX2-6, SCN4B, SGIP1, STK32A, GTF3A, CYP2F1, MOCOS, CASR, TSHZ2, MLKL, WNT11, FA2H, ZNF469, ZIC4, SULF2, CTDSP2, RRAD, SHANK2, RTN4RL1, HDAC4, CHD7, EFHD1, TNNC2, SYN3, SLC25A1, FRAS1, RAX2, SLAMF7, IGF2BP1, NRN1, NFATC1, ATG4D, SRL, CARTPT, MED13L, CA4, ARPC3, ACE, USP35, YPEL4, TCF3, GFPT2, ADCY9, SLC8A1, LYPD2, PDE6B, TSPAN10, GRN, ZNF414, DMRTA2, MYO7B, GLTP, KHDRBS3, VAX1, SHISAL1, FAM241B, CAMK1D, GRIN2D, FSCN2, C20orf173, HR
